Paper: PMC5552321
Source: Rummagene, which extracts columns of genes from supplementary tables. Genes are given as human symbols even where the study used another organism, and not in the table's order.

Column: ppat.1006505.s001.docx-0-Gene_name
Caption: genes to a similar pattern as seen in mock-infected mice (Fig 6E and 6F, **S1 Table**)  The expression of HSC-associated genes in HIV-infected mice with or without pDCs depletion.(DOCX)  Click here for additional data file
Genes (23): BCL10, BCL2, BCLAF1, BIK, CARD9, CASP1, CASP3, CD34, CD38, CFLAR, CXCR4, DTX3L, FLT3, HES1, INKA1, NOD1, NOD2, TGFB1, TGFB2, TGFB3, TGFBR1, TGFBR2, TGFBR3
